Source: Rummagene, which extracts columns of genes from supplementary tables. Genes are given as human symbols even where the study used another organism, and not in the table's order.

Genes (15): KDR, CDH5, ANGPT1, VEGFB, VWF, CXCR2, VEGFC, CXCL8, TEK, CXCL5, FLT1, PDGFC, PGF, VEGFA, ANGPT2
Column: 40478_2025_2053_MOESM1_ESM.docx-0-Angiogenesis

Genes (15): LGALS9, FN1, COL3A1, VTN, COL1A2, COL4A1, LAMA3, LAMC2, ELN, COL1A1, TNC, COL5A1, LGALS7, LAMB3, COL11A1
Column: 40478_2025_2053_MOESM1_ESM.docx-0-Matrix

Genes (12): MMP9, CA9, MMP12, MMP11, MMP3, PLOD2, ADAMTS5, MMP1, ADAMTS4, MMP2, LOX, MMP7
Column: 40478_2025_2053_MOESM1_ESM.docx-0-Matrix_remodeling

Genes (10): FLT1, KDR, ENG, MMRN2, NOS3, VCAM1, CLEC14A, CDH5, VWF, MMRN1
Column: 40478_2025_2053_MOESM1_ESM.docx-0-Endothelium

Genes (21): PDGFRB, LRP1, FBLN1, COL1A1, COL11A1, ACTA2, FN1, MFAP5, CD248, COL6A2, PDGFRA, FGF2, COL6A1, COL6A3, CXCL12, COL1A2, MMP3, MMP2, LUM, COL5A1, FAP
Column: 40478_2025_2053_MOESM1_ESM.docx-0-Cancer-associated_fibroblasts

Genes (10): MPO, PGLYRP1, CTSG, ELANE, CXCR1, FCGR3B, PRTN3, CD177, CXCR2, FFAR2
Column: 40478_2025_2053_MOESM1_ESM.docx-0-Neutrophil_signature

Genes (44): PDPN, VCAM1, CCDC88A, KLRC1, LILRB5, THBD, CNPY4, KIR3DL2, TREM2, KIR3DL1, KIRREL3, KDM4C, CD101, TSLP, KLRG1, ICAM2, BTN2A2, SLC7A7, HSPB6, SDCBP, CNPY3, LAMP2, KIR2DS4, ISM2, CSF2, CLEC1A, YBX2, UBASH3A, IL32, ADGRE1, HSPA4, CRTC2, CRTC3, FUT4, MICB, FOSL1, ITIH2, CD109, SPP1, NFATC2IP, KIR2DL3, NCR1, KIR2DL1, CREB1
Column: 40478_2025_2053_MOESM1_ESM.docx-0-Natural_killer_T_cell

Genes (25): CCR7, PSAT1, NUF2, KNTC1, TRAT1, EXOC6, ESCO2, ITK, ETS1, SAMSN1, SELL, IARS1, CCNB1, RGS1, CCL4, BRIP1, KIF11, PRC1, BIRC3, AIM2, CCL20, RTKN2, EXO1, DUSP2, CCL5
Column: 40478_2025_2053_MOESM1_ESM.docx-1-Activated_CD4_T_cell

Genes (26): CD3G, CD3D, GZMK, IL2RB, NKG7, GNLY, PIK3IP1, CCT6B, CD37, CD3E, CSE1L, GPT2, LCK, GEMIN6, ADRM1, CD69, C1GALT1C1, ZAP70, GZMH, GZMA, CETN3, CD8A, AHSA1, MPZL1, TIMM13, PTRH2
Column: 40478_2025_2053_MOESM1_ESM.docx-1-Activated_CD8_T_cell

Genes (33): ERBB3, FCGR1A, CSF2RA, FUT5, DPYD, FUCA1, DAXX, CRTAM, AXL, BST2, GLS2, CYTH1, LDB3, CDC5L, CYRIA, FSTL1, GRB2, FGF18, KANK2, LST1, DLL4, AKT3, FZR1, DGKH, CTSZ, FASLG, FN1, CXCL1, GBP3, BCL2, IGFBP5, F11R, CDH2
Column: 40478_2025_2053_MOESM1_ESM.docx-1-Natural_killer_cell

Genes (13): BLK, PAX5, CR2, TNFRSF13C, CD79A, STAP1, CD19, TNFRSF17, FCRL5, CD22, MS4A1, CD79B, TNFRSF13B
Column: 40478_2025_2053_MOESM1_ESM.docx-1-B_cells

Genes (12): IL12A, TNFRSF17, CMKLR1, TNF, IL12B, IL23A, NOS2, IL1B, TNFRSF13C, TNFRSF13B, SOCS3, IRF5
Column: 40478_2025_2053_MOESM1_ESM.docx-1-M1_signature

Genes (8): CSF1R, XCR1, CCL7, XCL1, CSF1, CCR2, CCL2, CCL8
Column: 40478_2025_2053_MOESM1_ESM.docx-1-Macrophage_and_DC_traffic

Genes (8): IL4I1, IL10, MSR1, CSF1R, SIGLEC1, CD163, CD68, MRC1
Column: 40478_2025_2053_MOESM1_ESM.docx-1-Tumor-associated_Macrophages

Paper: PMC12164203
